Gene lists read by software from the paper's tables and supplementary files (Rummagene). Names were converted to human gene symbols, whatever the organism studied; row order is not kept.

Genes (6): ACKR2, CENPX, DIO2, DIO3, MAB21L3, UBA7
Column: 1477-7525-9-87-S1.DOCX-0-Chapter_number
Caption: ICF activities and participation domains were developed (and can be viewed in additional file **1**)  Additional file 1Talking Mats™ symbols of the nine ICF domains and their exemplars  Click here for file

Paper: PMC3204224
